Paper: PMC9064802
Source: Rummagene, which extracts columns of genes from supplementary tables. Genes are given as human symbols even where the study used another organism, and not in the table's order.

Column: 41390_2021_1509_MOESM1_ESM.docx-0-ABAT
Caption: (GeneDx “Comprehensive epilepsy panel,” Gaithersburg, MD; and, Invitae “Epilepsy Panel,” San Francisco, CA; Table **S1**)  Supplementary Materials
Genes (33): ADSL, ALDH5A1, ALDH7A1, ALG13, AMT, ARHGEF15, ARHGEF9, ARX, ATP1A2, ATP1A3, ATP6AP2, ATRX, BRAT1, C12orf57, CACNA1A, CACNA1H, CACNA2D2, CACNB4, CARS2, CASK, CASR, CDKL5, CERS1, CHD2, CHRNA2, CHRNA4, CHRNB2, CLCN4, CLN3, CLN5, CLN6, CLN8, GOSR2

Column: 41390_2021_1509_MOESM1_ESM.docx-0-CNTN2
Caption: (GeneDx “Comprehensive epilepsy panel,” Gaithersburg, MD; and, Invitae “Epilepsy Panel,” San Francisco, CA; Table **S1**)  Supplementary Materials
Genes (34): CNTNAP2, CPA6, CSTB, CTSD, DEPDC5, DIAPH1, DNAJC5, DNM1, DOCK7, DYRK1A, EEF1A2, EFHC1, EHMT1, EPM2A, FARS2, FASN, FLNA, FOLR1, FOXG1, FRRS1L, GABBR2, GABRA1, GABRB2, GABRB3, GABRD, GABRG2, GAL, GAMT, GATM, GCSH, GLDC, GLRA1, GNAO1, NEDD4L

Column: 41390_2021_1509_MOESM1_ESM.docx-0-GPHN
Caption: (GeneDx “Comprehensive epilepsy panel,” Gaithersburg, MD; and, Invitae “Epilepsy Panel,” San Francisco, CA; Table **S1**)  Supplementary Materials
Genes (34): GPHN, GRIN1, GRIN2A, GRIN2B, HCN1, HNRNPU, IER3IP1, IQSEC2, ITPA, JMJD1C, KANSL1, KCNA1, KCNA2, KCNB1, KCNC1, KCND2, KCNH2, KCNH5, KCNJ10, KCNMA1, KCNQ2, KCNQ3, KCNT1, KCTD7, KPNA7, LGI1, LIAS, LMNB2, MBD5, MECP2, MEF2C, MFSD8, MTOR, NECAP1

Column: 41390_2021_1509_MOESM1_ESM.docx-0-SCN1A
Caption: (GeneDx “Comprehensive epilepsy panel,” Gaithersburg, MD; and, Invitae “Epilepsy Panel,” San Francisco, CA; Table **S1**)  Supplementary Materials
Genes (33): NEXMIF, NGLY1, NHLRC1, NPRL3, NRXN1, PACS1, PCDH19, PIGA, PIGG, PIGN, PIGO, PIGQ, PIK3AP1, PLCB1, PNKD, PNKP, PNPO, POLG, PPT1, PRDM8, PRICKLE1, PRICKLE2, PRIMA1, PRRT2, PTEN, PURA, RANBP2, RBFOX1, RBFOX3, RELN, SCN1B, SCN2A, SCN3A

Column: 41390_2021_1509_MOESM1_ESM.docx-0-ROGDI
Caption: (GeneDx “Comprehensive epilepsy panel,” Gaithersburg, MD; and, Invitae “Epilepsy Panel,” San Francisco, CA; Table **S1**)  Supplementary Materials
Genes (34): AFG2A, RYR3, SATB2, SCARB2, SCN5A, SCN8A, SCN9A, SERPINI1, SETD2, SGCE, SIK1, SLC12A5, SLC13A5, SLC19A3, SLC25A12, SLC25A22, SLC2A1, SLC35A2, SLC35A3, SLC6A1, SLC6A8, SLC9A6, SMC1A, SPTAN1, SRPX2, ST3GAL3, ST3GAL5, STRADA, STX1B, STXBP1, TBL1XR1, TCF4, TPK1, TSC1

Column: 41390_2021_1509_MOESM1_ESM.docx-0-SYN1
Caption: (GeneDx “Comprehensive epilepsy panel,” Gaithersburg, MD; and, Invitae “Epilepsy Panel,” San Francisco, CA; Table **S1**)  Supplementary Materials
Genes (23): ASNS, CHRNA7, CTNNB1, CTSF, DDX3X, KCNH1, KDM6A, MAGI2, NALCN, NEXMIF, NR2F1, PIGV, PPP2R5D, SYNGAP1, SYNJ1, SZT2, TBC1D24, TSC2, UBE3A, WDR45, WWOX, ZDHHC9, ZEB2

Column: 41390_2021_1509_MOESM1_ESM.docx-1-Gene
Caption: (GeneDx “Comprehensive epilepsy panel,” Gaithersburg, MD; and, Invitae “Epilepsy Panel,” San Francisco, CA; Table **S1**)  Supplementary Materials
Genes (5): CACNA1H, CHRNA2, IQSEC2, PCDH19, RYR3

Column: 41390_2021_Article_1509.nxml--Gene
Caption: variants or VUS were found in genes without a known association with epilepsy (Table **3**)  De novo variants identified on whole-exome sequencingENOX1PTPN14ATF6BSNRPBMIF4GDGNB3CAPN7DHRS11FAM186AHECTD4PCBP2VPS37AELF1CSTF2TUBXN11DCHS2OSBP
Genes (17): ATF6B, CAPN7, CSTF2T, DCHS2, DHRS11, ELF1, ENOX1, FAM186A, GNB3, HECTD4, MIF4GD, OSBP, PCBP2, PTPN14, SNRPB, UBXN11, VPS37A
